Paper: PMC3534588
Gene lists read by software from the paper's tables and supplementary files (Rummagene). Names were converted to human gene symbols, whatever the organism studied; row order is not kept.

Column: 1755-8794-5-50.nxml--Gene_name
Caption: work we compare two competing enrichment protocols, an emulsion-PCR based technique from RainDance technologies [**1**]  Aortopathy panel genesFBN1TGFΒR1TGFΒR2COL3A1MYH11ACTA2SLC2A10NOTCH1FBN2
Genes (7): ACTA2 FBN1 NOTCH1 MYH11 COL3A1 SLC2A10 FBN2
